Source: Rummagene, which extracts columns of genes from supplementary tables. Genes are given as human symbols even where the study used another organism, and not in the table's order.

Genes (6): RPS15, RPS16, RPS17, RPS18, RPS19, RPS20
Column: EMS199723-supplement-supplementary_material.pdf-8-S14_AND_S19

Paper: PMC7616789
